Paper: PMC11087092
Source: Rummagene, which extracts columns of genes from supplementary tables. Genes are given as human symbols even where the study used another organism, and not in the table's order.

Column: aging-16-205754-s002.xlsx-Supplementary_Table_1-Supplementary_Table_1_The_correlation_between_lncRNA_and_AAT_resistance-related_gene
Genes (165): SLC6A19, AKR1C2, TTLL9, TMTC2, BMERB1, GAS1, ALPK2, NXPE1, AKR1C1, ADCY7, COL5A1, MROH7, TBX15, ADRA1A, ITGA1, KCNMA1, DNAH3, FAM107A, POTEE, NHS, HRH3, GFM1, ARHGEF6, ERICH2, FYN, SYNPO, REG4, DGKK, MYLK, RNF182, CYP11A1, CDHR1, CCDC180, CFAP58, COL16A1, CACNA2D3, H2BC11, MRC2, SEMA6A, SH3PXD2A, ANKRD1, SLC24A3, SHISAL1, KIFC3, TSPOAP1, PGLYRP2, CACNA1C, ABCA1, CFAP221, GOLGA6L9, ARHGAP20, ST6GALNAC2, AOX1, CCDC83, PCDH11Y, NEB, C1R, SELPLG, STAC, CPNE5, UPK2, SMARCD3, THBS4, FPR3, ACTG2, CACNA1B, HACD1, ATRNL1, CUBN, MANEA, CCDC69, EDNRA, SDCBP2, BDKRB2, CXCR4, POTEM, SYNGR4, C16orf89, TMEM158, CMYA5, MCC, PKIA, EMP3, GRPR, VGF, C16orf54, SYNPO2L, GAB3, TTBK1, ACADL, CD4, ACTA2, GSDME, PLA2G4D, FABP6, APLF, HERC3, E2F1, SNAI2, P3H2, UBXN10, KY, ETV5, CCDC80, DOCK10, IFI27L2, CNTN2, ATP1A2, PTPRM, PLIN4, ZMAT1, SOCS3, CD160, ROR2, DHRS2, LAMA1, ARK2C, MUC3A, NTS, SYNE1, SLC26A3, KCNIP3, WWTR1, CLUL1, SPEG, MAML2, MYOZ1, FNDC5, GAD1, FER1L5, ANKRD65, SLC39A2, EXTL1, ADAMTSL4, NIPSNAP3B, MMP16, SDK1, CAMK1D, DAB1, BTLA, PCOLCE, REEP2, C6orf163, CLDN11, PCDHB9, PREX2, MET, ITGB6, DOCK11, APOBEC3C, CTNNA2, TSLP, ST3GAL5, COL5A2, ST8SIA4, NNT, ANTXR1, PIPOX, PLAC9, MATN2, CBLN2, CA3, PLEKHO1, PLEKHA2, SH3RF3
